Paper: PMC7857428
Source: Rummagene, which extracts columns of genes from supplementary tables. Genes are given as human symbols even where the study used another organism, and not in the table's order.

Column: EMBR-22-e51127.nxml--Antigen
Caption: antibodies used in this study and their dilutions and sources are listed in Table **5**  List of primary antibodies used in this study53BP1CEP164Cl‐CASP3NANOGODF2p53PCNTpHH3TUBGUSP28
Genes (6): CEP164 NANOG ODF2 PCNT TUBG1 USP28
